Paper: PMC8319427
Gene lists read by software from the paper's tables and supplementary files (Rummagene). Names were converted to human gene symbols, whatever the organism studied; row order is not kept.

Column: 41396_2021_925_MOESM2_ESM.xlsx-Supplementary_Table_S13-Unnamed_7
Caption: for their feedlot phase. Feed composition and nutrition composition are listed in Supplementary Table **S1**  Supplementary Tables
Genes (7): CTNNAL1, EPB41L4B, KIAA0232, NSMAF, PFKM, TMEM106C, ZNF641

Column: 41396_2021_925_MOESM2_ESM.xlsx-Supplementary_Table_S14-Unnamed_5
Caption: for their feedlot phase. Feed composition and nutrition composition are listed in Supplementary Table **S1**  Supplementary Tables
Genes (7): ARHGAP22, COL7A1, COMMD5, DSEL, LRP5, OTUB2, SERPINA12
